Paper: PMC4869341
Gene lists read by software from the paper's tables and supplementary files (Rummagene). Names were converted to human gene symbols, whatever the organism studied; row order is not kept.

Column: 13075_2016_Article_1005.nxml--Upregulated
Caption: network data strongly correlated with the eight validated lncRNAs (P <0.001, r >0.99). Table **4**  Detailed information of DE lncRNAs linked DE mRNAACY3AGAP2ARHGAP30CCL20CCR5CD19CD6CFPCXCR4CYTH4GIMAP4GNGT2HCSTHIST1H2AIICAM1KIF20BLAPTM5LEF1LILRB1PRKCQRABGAP1LRAC2RLTPRSUSD3TLR9TRAF1WDFY4ZNF831
Genes (19): CD1A CTLA4 CXCL11 CXCL13 CXCL9 EGFL6 EXOC3L4 FCRL4 IDO1 IFNG KLHDC7B MMP12 SCGB1D1 SCGB1D2 SCGB2A2 SLC26A4 TIMD4 UTS2B ZBTB32

Column: 13075_2016_Article_1005.nxml--Unnamed_3
Genes (17): ABO ASTN1 CABS1 CADPS CSN3 CYP2F1 DACH2 FGF12 FXYD2 GABRG3 ITLN1 LCE5A LEFTY1 PPP1R17 PRR27 SLC35G1 TRH

Column: 13075_2016_Article_1005.nxml--mRNA_gene_symbol
Genes (28): ACY3 AGAP2 ARHGAP30 CARMIL2 CCL20 CCR5 CD19 CD6 CFP CXCR4 CYTH4 GIMAP4 GNGT2 H2AC13 HCST ICAM1 KIF20B LAPTM5 LEF1 LILRB1 PRKCQ RABGAP1L RAC2 SUSD3 TLR9 TRAF1 WDFY4 ZNF831
